Gene lists read by software from the paper's tables and supplementary files (Rummagene). Names were converted to human gene symbols, whatever the organism studied; row order is not kept.

Genes (5): RAE1, CAPN12, TTLL12, USF2, ANO7
Column: ijms-23-16020.nxml--Gene
Caption: in promoters of genes implicated in different forms of cancer and are listed in **Table 1**  A subset of G4CRs with high Ntot, Ntand, G-content, and length that are found close to the transcription start site for genes which are dysregulated in a number of different cancersCAPN12USF2TTLL12ANO7RAE1

Paper: PMC9786302
